Paper: PMC11395199
Source: Rummagene, which extracts columns of genes from supplementary tables. Genes are given as human symbols even where the study used another organism, and not in the table's order.

Column: ijms-25-09228.nxml-Table_1-Formulation_Code; ijms-25-09228.nxml-Table_2-Formulation_Code; ijms-25-09228.nxml-Table_7-Formulation_Code
Genes (7): ATP5PF, F2, F3, F5, F7, F8, F9
